Paper: PMC12112128
Gene lists read by software from the paper's tables and supplementary files (Rummagene). Names were converted to human gene symbols, whatever the organism studied; row order is not kept.

Column: ijms-26-04841.nxml-Table_2-Genes
Genes (18): AQP4 CAMK2A CD44 CHL1 DCN DLGAP1 EGFR GFAP GRIA1 GRIA3 GRIA4 GRM5 LPAR1 MSN RGS1 RGS7 SRGN VCAN
